Paper: PMC2575535
Gene lists read by software from the paper's tables and supplementary files (Rummagene). Names were converted to human gene symbols, whatever the organism studied; row order is not kept.

Column: bcr2121.nxml--Common_name
Caption: Annotated gene lists were created of the **2**  Top 20 putative hypomethylated gene targets detected by promoter analyses of 468GFP and 468LN cellsCHGADKFZP434B0335ZC3HC1CEP57STAG1VAMP3ENTPD7TMED2GP5CATR1NR2C2SERF1ATCF12ZBTB20AURKAIP1SNX1LOC136263NYREN18TSGA13SLC3A2
Genes (14): USP49 CHCHD2 CHRND B3GALNT1 SEC61G FKBP9 PLCG2 EGFR VOPP1 SLC22A6 ATP6V1C1 LANCL2 SHB KLHL26

Column: bcr2121.nxml--Gene_symbol
Genes (17): ZBTB20 ZC3HC1 GP5 TCF12 TMED2 TSGA13 STAG1 AURKAIP1 SLC3A2 ENTPD7 VAMP3 SNX1 NUB1 CEP57 SERF1A CHGA NR2C2
